Paper: PMC3315310
Gene lists read by software from the paper's tables and supplementary files (Rummagene). Names were converted to human gene symbols, whatever the organism studied; row order is not kept.

Column: gkr1227.nxml--Gene_symbol
Caption: nodes of the union graph as isolated vertices. The number of occurrences listed in **Table 1**  List of genes found in the 16 computed deregulated subgraphs of sizes 10–25 and number of occurrences for BRCA1 mutation carriers versus non-mutation carriersTP53RRM2MAPK13GADD45BDDIT3VEGFAKDREPAS1EGLN3SESN2CDC42PIK3R3PAK3IL8PYGMCALML5PPP1R3CAKT3CCNB1PPP3CCTGFB3JUNPLA2G10RAC1MAP2K6MAPK10MAPK3PCK2PLA2G3SHC4FOSFOXO1SH2D2APTK2
Genes (34): AKT3, CALML5, CCNB1, CDC42, CXCL8, DDIT3, EGLN3, EPAS1, FOS, FOXO1, GADD45B, JUN, KDR, MAP2K6, MAPK10, MAPK13, MAPK3, PAK3, PCK2, PIK3R3, PLA2G10, PLA2G3, PPP1R3C, PPP3CC, PTK2, PYGM, RAC1, RRM2, SESN2, SH2D2A, SHC4, TGFB3, TP53, VEGFA
